Gene lists read by software from the paper's tables and supplementary files (Rummagene). Names were converted to human gene symbols, whatever the organism studied; row order is not kept.

Genes (46): FOXM1, KIF20A, TICRR, SACK1D, BIRC5, CDCA8, NCAPG, KIF2C, FAM111B, ANLN, CENPA, GINS2, CENPE, BRIP1, CHAF1A, KIF14, CDC6, CLSPN, CDKN3, DTL, EXO1, CEP55, CDC45, FANCI, CDC20, CENPF, KIF18A, ATAD2, E2F1, CCNB1, KIF4A, GTSE1, E2F8, BRCA2, ASPM, ARHGAP11A, BUB1, CDCA2, BLM, DLGAP5, TOP2A, CCNA2, DSCC1, CDCA5, HJURP, AURKA
Column: mmc2.docx-0-Candidate_genes

Genes (21): CCNA1, BCL2L10, CASP10, CDC20, ERBB3, SNAI2, VIM, CDH1, CASP3, SNAI1, CD44, ZEB1, CDH2, GATA3, BCL2, BAX, LGALS3, GAPDH, CASP8, ACTB, PROM1
Column: mmc5.docx-0-Gene

Paper: PMC13678015
